Paper: PMC13631895
Source: Rummagene, which extracts columns of genes from supplementary tables. Genes are given as human symbols even where the study used another organism, and not in the table's order.

Column: v1.xml-Table_3-Gene
Genes (7): PHKB, ABHD5, PDK4, ACSL1, FST, PRKAG3, CEBPB
